Paper: PMC4471828
Gene lists read by software from the paper's tables and supplementary files (Rummagene). Names were converted to human gene symbols, whatever the organism studied; row order is not kept.

Column: mmc2.xlsx-Table_S1-Unnamed_2
Caption: levels of OSKM and the other pluripotency regulators (e.g., NANOG) were not significantly different (**Table S1**)  Table S1. List of Differentially Expressed Genes between Type III and ESC/iPSC Stages
Genes (916): AARSD1, ABAT, ABL1, ABLIM1, ABRACL, ACO1, ACOT13, ACTN3, ACVR2B, ADAT2, ADM, ADPRM, AEBP2, AFTPH, AGFG1, AGPAT2, AIFM1, AK2, AKIP1, AKR1B1, ALCAM, ALDH18A1, ALG12, ALKBH6, ALMS1, AMZ2, ANAPC11, ANAPC16, ANGEL1, ANKRD12, ANXA2, ANXA3, APBB2, APEX1, ARFGAP2, ARFIP2, ARHGAP1, ARHGAP44, ARHGEF6, ARHGEF7, ARHGEF9, ARID1A, ARID3A, ARK2N, ARL16, ARL4C, ARLN, ARMCX3, ARSB, ASAH1, ASF1A, ASNS, ASNSD1, ASPHD2, ASPM, ATE1, ATP1B1, ATP5F1C, ATP5ME, ATP5MK, ATP5PO, ATPAF2, ATRAID, AUNIP, B3GAT1, B3GNT5, B4GALT3, B4GALT4, BACC1, BAG4, BAIAP2L1, BCL11A, BCL7B, BCL7C, BCLAF1, BDP1, BEX3, BEX5, BLOC1S1, BLOC1S6, BOD1L1, BOLA2, BOLA3, BPGM, BRD2, BRI3, BTAF1, BTG2, BTN2A2, BZW2, C15orf40, C1D, C1orf35, C1orf50, C3orf52, C6orf120, C6orf132, CA8, CADM4, CALCOCO1, CALCOCO2, CAMK2G, CANT1, CAPNS1, CAPRIN2, CBX3, CBX6, CC2D2A, CCDC137, CCDC149, CCDC43, CCDC47, CCDC51, CCDC59, CCDC88A, CCNE2, CCNG1, CCNJL, CCNY, CD46, CD63, CDC40, CDC42EP3, CDC45, CDC50A, CDH1, CDK13, CDK2, CDK5RAP2, CDK7, CDS1, CDV3, CDYL, CEBPZ, CENPE, CENPF, CENPU, CEP15, CEP70, CERT1, CFAP20, CFAP68, CHAC1, CHD8, CHERP, CHLSN, CHM, CHST6, CIAO2A, CIRBP, CISD1, CKLF, CLASP1, CLCN3, CLINT1, CLP1, CLSTN1, CMC1, CMTR1, CNIH4, CNOT9, CNPY2, CNTLN, CNTNAP3B, CNTRL, COA5, COA8, COBL, COG3, COIL, COPB1, COPE, COPZ1, COQ10A, COQ7, COX14, COX16, COX20, COX5A, COX6A1, COX6C, COX7A2, COX7C, COX8A, COXFA4, CPE, CPEB4, CPNE1, CPT1C, CRADD, CRELD1, CRIM1, CRLS1, CRNKL1, CSKMT, CSRP2, CSTF2, CTNNAL1, CTNNB1, CTPS2, CTR9, CTSC, CTTNBP2, CUL5, CUTA, CYB5B, CYB5R4, DAGLB, DAP, DBF4, DCAF5, DDX17, DDX18, DDX39A, DEK, DENND4C, DERA, DGKA, DGLUCY, DHRS12, DHRS13, DHRS4, DHRS4L2, DHX8, DLGAP4, DLGAP5, DMKN, DNAJB14, DNAJC2, DNPEP, DOCK9, DPH3, DPM3, DRAP1, DUS3L, DYNC1H1, DYNC1LI2, DYRK4, EBP, EBPL, ECE2, EED, EIF1AD, EIF2S2, EIF2S3, EIF3C, EIF4A1, EIF4A3, EIF4G3, EIF4H, EIF5A, ELAPOR2, ELF2, ELMO1, ELMOD2, ELP1, ELP4, EMC3, EMC7, EMD, ENTPD7, EP400, EPB41L5, EPC2, ERC1, ERH, EXOSC2, EXOSC5, EXOSC6, FABP3, FAHD2B, FAM117A, FAM162B, FAM171A1, FAM193A, FAM3C, FAM53C, FAN1, FASTKD3, FBXL2, FBXO17, FBXO8, FBXW4, FDFT1, FDPS, FEZ2, FGD1, FGD6, FGF13, FKBP14, FLT1, FMR1, FNBP4, FNDC4, FOSL1, FOXO3, FSAF1, GABARAP, GADD45B, GATM, GCC1, GDAP1, GET4, GIT2, GLA, GLMP, GLYR1, GNG10, GNL3, GOLGB1, GON4L, GPATCH4, GPC4, GPR176, GPR19, GPX8, GRAMD1B, GRAMD2B, GRIA4, GRIP1, GRPR, GRTP1, GSK3B, GSPT2, GTF2A1, GTF3C4, GUCD1, GUK1, GYG2, GYPC, H1-3, H2AC8, H2BC11, H3-3B, H3-5, H4C11, H4C12, H4C3, HAS2, HCFC1R1, HDDC2, HDGFL3, HECTD1, HEXIM2, HINFP, HLA-DMA, HMBOX1, HMGB1, HMGB2, HMGN1, HMGN5, HMMR, HNRNPA2B1, HSD17B6, HSD17B8, HSDL2, HSPA12A, HSPA13, HSPA2, HSPBAP1, HSPE1, IER3IP1, IFI27L2, IFT38, IFTAP, IGBP1, IGFBP4, IGSF10, IGSF5, IMMT, INCENP, INTS14, INTS9, IQCK, IRX2, ISG20L2, ISY1, ITFG2, ITGAV, ITGB1, ITPR3, KAT6A, KAT7, KCNK5, KCNN2, KDM4B, KDM5B, KDM5C, KDR, KEAP1, KGD4, KIF21A, KIF5B, KIRREL1, KLHDC8B, KLHL5, KNL1, KNOP1, KPNA5, KPNA6, KPNB1, KRIT1, KRT10, KTN1, L1TD1, L2HGDH, LAMA1, LAMP2, LAMTOR1, LAMTOR2, LAPTM4A, LARGE1, LARP4, LDAH, LEMD2, LEO1, LHFPL2, LIMA1, LIMCH1, LIN9, LLPH, LOC728392, LPGAT1, LPP, LRGUK, LRRC4, LRRCC1, LYPD1, LYRM1, MACROH2A1, MAGOHB, MALSU1, MAP4K5, MAPK1, MARCHF2, MARF1, MARVELD3, MBOAT2, MBTPS2, MCCC2, MCM4, MCMBP, MCPH1, MCRS1, MDH1, MEAK7, MED13, MED19, MED28, MEST, MEX3A, MGST3, MICOS10, MKRN2, MMACHC, MMADHC, MN1, MOAP1, MON2, MORF4L2, MPC1, MPP7, MRPL1, MRPL32, MRPL46, MRPL50, MRPS28, MRPS7, MSI2, MTA2, MTDH, MTHFR, MTLN, MTMR14, MTPAP, MTX1, MYADM, MYL12B, MYO1B, MYO6, MYO9B, MYPOP, NAA38, NALF1, NANOS1, NAP1L1, NCAPG2, NCOA3, NCOA6, NDUFA1, NDUFA11, NDUFA12, NDUFA13, NDUFAF7, NDUFB4, NDUFS4, NDUFV2, NEBL, NECTIN3, NEU1, NFKB2, NFX1, NHSL3, NIFK, NIN, NIP7, NIPAL1, NOL11, NOL8, NOMO1, NOMO3, NOP10, NOTCH1, NPR2, NPY1R, NQO2, NR2C1, NREP, NRF1, NRP2, NSF, NSG1, NSMCE4A, NTHL1, NTM, NUFIP1, NUMBL, NUP133, NUP160, NUTF2, NYNRIN, OCLN, OGG1, OLFM1, ORC1, OSBPL10, OSBPL11, OSBPL9, OSTC, OTX2, OXNAD1, P3H1, PACS2, PAIP2, PANX1, PARD3, PARK7, PARP12, PARVB, PATL1, PCBP2, PCDHB3, PCDHB5, PCF11, PCLAF, PCTP, PDCD10, PDCD11, PDCD2, PDGFB, PDHX, PDIA4, PDPN, PDS5B, PEPD, PET100, PEX19, PEX5, PGBD5, PHACTR2, PHF10, PHF14, PIAS3, PICALM, PIEZO2, PIGU, PIMREG, PITPNA, PJA1, PKIB, PLEKHA7, PLOD1, PNISR, PNPLA4, PODXL, POGLUT2, POGZ, POLDIP3, POLR1C, POLR1H, POLR2K, POP7, POPDC3, PPFIBP1, PPIG, PPM1A, PPM1E, PPME1, PPP1R10, PPP1R11, PPP1R12A, PPP1R15B, PPP1R9A, PPP2R2D, PRAF2, PRCP, PRDM11, PRDM4, PRKAA2, PRODH, PRPF3, PRPF38A, PRPS1, PRPS1L1, PRRG3, PRUNE2, PSEN2, PSENEN, PSMA2, PSMC2, PSMG4, PTCD3, PTK2, PTMA, PTP4A2, PTPN13, PTPN2, PTPN21, PTPRA, PTPRD, PTRHD1, PTS, PWWP2A, QSER1, QSOX2, QTRT2, RAB3B, RABGAP1, RAD51AP1, RAMP2, RANBP2, RARRES2, RASA2, RAVER2, RBIS, RBM39, RBM4, RBM4B, RBM8A, RBMS1, RBMXL1, RDH11, RELCH, RER1, RFC3, RFLNB, RFXANK, RHOQ, RIOX1, RMC1, RNASEK, RNF19B, RNF34, RO60, ROCK2, RPA3, RPL11, RPL15, RPL17, RPL22, RPL24, RPL31, RPL34, RPL36A-HNRNPH2, RPL36AL, RPL37, RPL37A, RPL39, RPL5, RPL7, RPS11, RPS14, RPS19, RPS26, RPS28, RPS7, RPS8, RPTOR, RPUSD4, RRAS2, RRP15, RRP8, RTF1, RTN4, RTP1, RUNDC1, S100A13, SALL3, SAP30BP, SARNP, SCAF4, SCAPER, SCG3, SCLT1, SCN8A, SDC2, SEC11C, SEC23B, SEC61G, SECISBP2, SELENOK, SERF1B, SF1, SF3B4, SF3B6, SFXN2, SH3BP5, SHFL, SIDT2, SINHCAF, SLC16A1, SLC25A26, SLC25A44, SLC31A1, SLC37A1, SLC38A10, SLC39A10, SLC39A7, SLC41A3, SLIRP, SLU7, SMC3, SMC6, SMG1, SMUG1, SNCB, SNUPN, SNW1, SNX1, SNX25, SNX32, SNX9, SORBS2, SORL1, SOX11, SOX12, SPA17, SPATS2, SPEN, SPIN3, SPTAN1, SPTBN1, SQSTM1, SREK1IP1, SRI, SRPX, SRSF3, SRSF5, SSBP2, SSBP3, ST14, ST3GAL2, STAC, STAMBP, STIL, STK33, STRADA, STX18, SUMO2, SUPT20H, SUPT3H, SYNCRIP, SYNJ2BP-COX16, SYVN1, SZRD1, TADA2A, TAF1, TAF10, TAF11, TAF12, TAF4B, TARS1, TBL1X, TCEA2, TCF4, TCF7L1, TET2, TET3, THEM4, THOC2, THOC7, THRAP3, TIMM10B, TIPARP, TJP1, TLCD1, TLE1, TLK2, TLN1, TMA7, TMEM127, TMEM131L, TMEM132D, TMEM140, TMEM147, TMEM14B, TMEM14C, TMEM216, TMEM268, TMEM43, TMEM64, TMEM97, TMEM98, TMF1, TMTC4, TMX3, TNFRSF10B, TNPO3, TOMM5, TOP1, TOPORS, TP53INP1, TPM1, TPRN, TPX2, TRAPPC1, TRAPPC6B, TRIB2, TRIM22, TRMT10C, TSLIG3B, TSPAN17, TSTD2, TTF1, TUBG2, TULP3, TXNRD1, UBA3, UBA52, UBE2C, UBE4A, UBR2, UBR5, UBR7, UBXN2A, UBXN2B, UCK1, UGT3A2, UPF3B, UQCRB, USP1, USP11, USP16, USP21, USP24, USP33, USP48, UTP11, UTP14A, UTP20, UTP3, UVSSA, UXT, VAMP5, VASH1, VBP1, VCAN, VCF1, VEZT, VGLL4, VIRMA, VLDLR, VMA12, VPS16, VPS26C, VPS33B, VPS41, WARS1, WASL, WDR12, WDR41, WDR54, WDR70, WDR83OS, WRAP73, WWC3, XIAP, XTBD1, YAE1, YAP1, ZBED5, ZBTB24, ZBTB44, ZC3H13, ZCCHC9, ZDBF2, ZDHHC6, ZFPL1, ZHX1, ZIC2, ZKSCAN8, ZMAT4, ZMYM1, ZNF12, ZNF134, ZNF286A, ZNF426, ZNF480, ZNF607, ZNF641, ZNF721, ZNF883, ZNHIT3, ZNRF3, ZSCAN21, ZSCAN29

Column: mmc4.xlsx-Table_S3-Table_S3_List_of_genes_in_fibroblast-type_I_type_II_and_typeIII-ESC_e-iPSC_group
Caption: type I (957 genes), type II (123 genes), and III-ESC/iPSC (511 genes) (Figure 6A; **Table S3**)  Table S3. List of Genes in Fibroblast Type I, Type II, and Type III ESC/iPSC Groups
Genes (1318): AASS, ABHD12B, ABLIM1, ACAP3, ACOT9, ACOXL, ACSS2, ACTA1, ACTA2, ACTN1, ACTN4, ACVR2B, ADA2, ADAM19, ADAMTS16, ADAMTS19, ADAMTS2, ADAMTSL1, ADCK1, ADCY1, ADCY2, ADCY6, ADD2, ADD3, ADGRA2, ADRB3, AEBP1, AFAP1, AGAP6, AHNAK, AHNAK2, AHRR, AIF1L, AIP, AK1, AK2, AKR1C1, AKR1C2, AKR1C3, ALDH1L2, ALG13, ALKBH6, ALPK2, ALPL, AMPD2, ANKRD13D, ANKRD65, ANO4, ANOS1, ANPEP, ANXA2, AP1M2, AP1S1, APBA1, APBB1, APBB3, APLNR, APOBEC3C, APOC1, APOE, APOL2, APOL4, APP, APRT, AQP1, ARFGAP3, ARFRP1, ARHGAP10, ARHGAP22, ARHGAP23, ARHGAP44, ARHGDIB, ARHGEF1, ARHGEF17, ARHGEF19, ARHGEF2, ARID3B, ARID5B, ARL10, ARMCX3, ARRB2, ASAP2, ASB6, ASB8, ASCC2, ASPH, ATAD5, ATCAY, ATG16L1, ATG9A, ATN1, ATOSB, ATP10A, ATP10D, ATP1A2, ATP2B4, ATP5F1C, ATP5F1E, ATP6V1E1, ATP6V1F, ATXN1, AUNIP, AUTS2, AXL, B2M, B3GAT1, B3GNT7, BABAM2, BACE1, BAD, BAMBI, BAX, BAZ2B, BCAP31, BCDIN3D, BCL2L2, BCL7C, BEND3, BEND4, BHLHE40, BIN3, BLM, BMERB1, BMP4, BMP7, BNC1, BPGM, BSG, BST2, BTN3A1, BTN3A2, BTN3A3, BUB1, C12orf57, C19orf53, C1orf210, C1orf226, C2CD2L, C5orf24, C6orf89, CA14, CACNG4, CADPS, CADPS2, CALCOCO1, CALD1, CALU, CAMK1, CAMK2N1, CAMKV, CAMTA2, CANX, CAPN1, CAPNS1, CAPRIN2, CARD19, CASP4, CAST, CAV1, CAVIN1, CAVIN2, CAVIN3, CBLN2, CBS, CBX2, CBX6, CCDC124, CCDC80, CCDC81, CCDC85A, CCDC92, CCDC93, CCL26, CCNJL, CCS, CD200, CD24, CD248, CD59, CD63, CD68, CD70, CD99, CD99L2, CDC37, CDC42BPA, CDCA5, CDCA8, CDH1, CDH13, CDH3, CDK10, CDK16, CDK19, CDK3, CDK6, CDKN1A, CDKN2A, CDKN2C, CDKN2D, CDT1, CECR2, CEMIP, CENPB, CENPH, CENPT, CENPU, CEP164, CERS4, CES2, CFL1, CGN, CGNL1, CHAF1A, CHD3, CHEK2, CHIC2, CHLSN, CHST3, CIB2, CINP, CIZ1, CKMT1A, CKMT1B, CLASRP, CLDN6, CLDN7, CLEC11A, CLIP4, CLSTN3, CLTA, CLTB, CNMD, CNOT2, CNTNAP2, COBL, COL11A1, COL12A1, COL1A1, COL1A2, COL23A1, COL27A1, COL3A1, COL5A1, COL5A2, COL6A1, COL6A2, COL8A1, COMT, COPS3, COPZ2, COQ6, CORO2B, COX14, COX6B1, CPNE1, CPVL, CPXM1, CRABP1, CREB3L1, CRELD1, CRIP3, CRIPTO, CRIPTO3, CRMP1, CRTC3, CRYAB, CRYL1, CSF1, CSRP1, CST3, CSTB, CTAGE4, CTIF, CTNND1, CTSV, CUEDC2, CXADR, CYB561A3, CYB561D1, CYB5R2, CYBRD1, CYP2S1, CYYR1, DAB2, DAGLB, DAPK1, DAZAP2, DBI, DBNL, DCLK1, DCN, DCTN3, DDA1, DDAH1, DDR2, DDX60, DDX60L, DEF8, DENND3, DHPS, DHRS13, DHX33, DIP2A, DIRAS3, DLC1, DLGAP4, DMKN, DNA2, DNAJC15, DND1, DNM1L, DNMT3A, DNMT3B, DOCK10, DPEP3, DPM2, DPP3, DPP7, DPPA2, DPPA4, DPYD, DRAP1, DRAXIN, DSC2, DST, DTL, DTNBP1, DTX3, DTX3L, DYNC1LI2, DYNC2H1, DYRK4, DZIP1L, EBF1, ECHDC2, ECM1, EDNRB, EEF1D, EFEMP2, EFHD2, EFNA3, EFNB3, EGFL8, EGLN3, EHD2, EHMT1, EIF3G, EIF4G3, EIF5, ELF3, ELOB, EMC3, EMC6, EMP1, EMP3, EN1, ENAH, ENC1, ENDOD1, ENG, ENTPD6, EPB41L4B, EPCAM, EPHA1, ERBB3, ERC1, ERVMER34-1, ESRP1, ESYT1, ETF1, ETFB, ETNK2, EWSR1, F11R, FABP5, FAHD1, FAM110C, FAM114A1, FAM117A, FAM120B, FAM13A, FAM149A, FAM156A, FAM219A, FAM241B, FAM24B, FAM50A, FAM89B, FBLN5, FBXO6, FCGRT, FER, FERMT2, FEZ2, FGF11, FGF13, FGFR1, FGFR1OP2, FGFR2, FHDC1, FHIP1A, FHOD3, FICD, FKBP10, FKBP15, FLI1, FLNB, FLRT2, FLVCR1, FMN2, FNDC4, FNDC5, FOXA3, FOXD1, FOXE1, FOXF1, FOXI3, FOXJ1, FOXM1, FOXP1, FREM2, FUT8, FXYD5, FXYD6, FZD1, GABARAP, GABRB3, GADD45B, GAL, GALNS, GALNT12, GALNT17, GALNT5, GALNT6, GANC, GAP43, GAS6, GATA2, GBP1, GBP3, GCNT2, GDF3, GEM, GFUS, GGACT, GIT2, GJB3, GJC1, GLDC, GLS2, GLT1D1, GLTP, GM2A, GNA11, GNAS, GNG2, GNL3L, GOLGA8A, GOLGA8B, GOLGB1, GPC3, GPM6B, GPR143, GPR155, GPR19, GPRC5A, GPX1, GPX2, GRB2, GREM1, GRID2, GRK5, GSDME, GSN, GSTK1, GSTM1, GSTM3, GSTM5, GTF2F1, GUCA1A, GUK1, GYG2, H1-2, H2AC19, H2AC20, H2BC9, H4C3, H4C5, H4C8, H6PD, HAS3, HAUS4, HDGFL2, HDLBP, HEG1, HELLS, HERC2, HERC5, HEY1, HHLA1, HIC1, HLA-A, HLA-E, HMGB3, HMGN2, HMOX2, HNRNPA1L2, HNRNPD, HOXA10, HOXA7, HOXB3, HOXB4, HOXB5, HOXB6, HOXB7, HOXC10, HOXC6, HOXC8, HOXD9, HPGD, HPS6, HRH1, HROB, HS1BP3, HSD17B1, HSP90AA1, HSPA2, HTR7, HVCN1, IDNK, IDO1, IER5, IFI16, IFI27, IFI44, IFI6, IFIT3, IFIT5, IFITM1, IFITM3, IFNLR1, IGF2, IGF2BP1, IGFBP2, IGFBP5, IGFBP6, IGFBPL1, IGLON5, IGSF3, IKBIP, IL7R, ILF3, IMPA2, IMPDH1, INF2, INHBA, INHBE, INKA1, INPP5B, INPP5F, INPPL1, INSR, INSYN2B, IQGAP2, IRAK2, IRF9, IRX1, ISLR, ITGA11, ITGA5, ITGBL1, ITM2A, ITPRIPL2, IVD, JADE1, JARID2, JMJD1C, KAZN, KCNE4, KCNG1, KCNG3, KCNK5, KCNMB4, KCNQ2, KCNQ5, KCTD13, KIAA0753, KIF13A, KIF1A, KIF2C, KIF4B, KIF5C, KIF7, KIT, KLF9, KMT5A, KMT5B, KNSTRN, KRT34, L1TD1, LAD1, LAMA4, LAMB2, LARP6, LAS1L, LCK, LDB1, LDB2, LDOC1, LEFTY1, LEFTY2, LEMD2, LENG8, LGALS1, LIMA1, LIMS2, LIN28A, LIN28B, LIN37, LMCD1, LMNA, LMO7, LNPK, LOXL1, LPCAT2, LRAT, LRATD1, LRATD2, LRP1, LRRC41, LRRFIP2, LRRK1, LRRN1, LRRTM4, LSR, LSS, LTBP2, LTBR, LY6E, M1AP, M6PR, MACROH2A1, MAD2L2, MAL2, MAN2B2, MAP1A, MAP1B, MAP2, MAP2K6, MAP3K12, MAP3K4, MAP4K5, MAP7, MAP7D1, MAPKAPK2, MAPRE3, MARCHF4, MARF1, MARK3, MARK4, MARVELD1, MARVELD2, MARVELD3, MASP1, MAST2, MAX, MBD2, MBNL1, MBOAT7, MCM10, MCM2, MCM3, MCM5, MCM7, MDFI, MDK, MDN1, MDP1, MECP2, MED12L, MED19, MEGF9, MEIS2, MEOX1, MEST, MFAP4, MFN2, MFSD11, MGAT1, MGLL, MGP, MICA, MICOS10-NBL1, MIEN1, MIS18A, MLF2, MLLT6, MLX, MMP1, MMP2, MOB2, MOB3A, MORC4, MORF4L2, MPP2, MPST, MRAS, MRPL24, MSH2, MSI1, MT1F, MTARC1, MTF2, MTFR1L, MTHFSD, MTLN, MTMR11, MTURN, MVP, MXD4, MXRA7, MXRA8, MYBL2, MYCN, MYDGF, MYL5, MYL6, MYL9, MYLK, MYO18A, MYOF, NAA10, NADK, NALF2, NANOG, NAP1L1, NAP1L3, NASP, NAV3, NBPF1, NBPF10, NBPF11, NBPF15, NBPF9, NCBP2, NCF2, NCOR2, NCS1, NDE1, NDEL1, NDRG2, NDUFA11, NDUFA13, NDUFAF8, NDUFC2-KCTD14, NEBL, NECAP1, NECAP2, NEDD4L, NEDD8, NELL2, NFATC2, NFIX, NFKB1, NFKBIA, NFX1, NIBAN1, NIBAN2, NID2, NIN, NIPAL3, NKIRAS1, NLGN4X, NMNAT1, NMRK2, NMU, NNMT, NOP10, NPHP3, NPM3, NPR3, NPTX2, NR2F2, NR6A1, NRG1, NRN1, NRP1, NRSN2, NSUN7, NTF3, NTN4, NTNG1, NTS, NUMB, NUP93, NUPR1, NXF1, NYNRIN, OARD1, OAS1, OAS2, OAS3, OCIAD2, OGA, OGT, OLFM2, ORC1, OSMR, OST4, OTX2, OVCA2, OVOL2, OXTR, P2RY1, PACSIN2, PACSIN3, PAF1, PAIP2B, PALD1, PALLD, PALM2AKAP2, PAOX, PAPPA, PARD3B, PATZ1, PBX1, PBXIP1, PCDH1, PCDH11X, PCDH9, PCDHGC3, PCGF1, PCOLCE, PDAP1, PDE1C, PDE4DIP, PDE8A, PDGFC, PDGFRB, PDLIM7, PDPN, PDXK, PDZD4, PEA15, PEAR1, PGBD5, PHC1, PHC2, PHF2, PHLPP1, PHPT1, PHYKPL, PI16, PI4KB, PIEZO1, PIEZO2, PIGM, PIK3R5, PIM1, PIM2, PIMREG, PIP4K2C, PITX2, PKD1, PKP2, PLA2G15, PLAGL1, PLCB2, PLCB4, PLCE1, PLCH1, PLEKHH1, PLIN3, PLP1, PLP2, PLPP2, PLS3, PLXNA2, PLXNB2, PMAIP1, PMEL, PMM1, PNISR, PNKD, POLE4, POLR1D, POLR2L, POLR3G, POLR3GL, POLR3H, POMT1, POU5F1, POU5F1B, PPFIBP2, PPM1B, PPM1H, PPP1R12B, PPP1R3G, PPP1R9B, PPP2R2C, PPP2R3B, PPT1, PQBP1, PRADC1, PRAF2, PRDM14, PRDX3, PRIM1, PRKCB, PRKCQ, PRKCZ, PRKG1, PRND, PRRX1, PRSS23, PRSS3, PSIP1, PSME2, PSMG3, PSPH, PSTPIP1, PTCH1, PTGES, PTHLH, PTK7, PTP4A2, PTPA, PTPN6, PTPRM, PTPRZ1, PURA, PVR, PWWP2A, PYGB, PYGL, PYROXD2, QPRT, RAB11FIP1, RAB11FIP4, RAB11FIP5, RAB20, RAB22A, RAC1, RAC2, RAD51, RAD54L, RAET1L, RAP1GAP2, RARRES2, RASGEF1A, RASL11B, RBM14-RBM4, RBM23, RBM38, RBM47, RBPMS, RBPMS2, RELA, RELL1, RERE, RESF1, RET, RFTN1, RGL3, RHBDL3, RHOBTB1, RHOC, RIMS2, RIMS4, RIN2, RIPOR1, RMI2, RNASEH2C, RNASET2, RND2, RNF149, RNF207, RNF40, RNPC3, ROBO4, ROR1, RP9, RPL11, RPL13, RPL14, RPL26, RPL3, RPL39L, RPL9, RPS11, RPS14, RPS17, RPS19, RPS20, RPS27L, RPS5, RPS6KA1, RPS6KL1, RPS9, RRAS, RRBP1, RRP8, RSRC2, RTL5, RTL8C, RTN4, RUFY1, RUNX1, RUSF1, RWDD1, RWDD2B, S100A11, S100A13, S100A16, S100A3, S100A4, S100A6, S1PR1, SAC3D1, SACK1H, SALL2, SALL4, SAMD9, SART3, SATB1, SCAF1, SCAMP3, SCARA5, SCG3, SCGB3A2, SCIN, SCN9A, SCNN1A, SDF4, SEC16A, SEC31A, SECISBP2, SEMA4C, SEMA4D, SEMA7A, SEPHS1, SEPTIN3, SEPTIN6, SERPINB8, SERPINE1, SERPINE2, SERTAD3, SETD1B, SFRP2, SFRP5, SFXN3, SGIP1, SH2D4A, SH3KBP1, SH3PXD2A, SH3RF3, SHANK2, SHISA9, SIL1, SINHCAF, SIRT2, SLC16A10, SLC16A3, SLC25A28, SLC25A42, SLC27A4, SLC29A1, SLC29A2, SLC2A11, SLC2A14, SLC2A3, SLC2A6, SLC31A2, SLC35C1, SLC35E1, SLC35E2B, SLC38A7, SLC39A13, SLC4A11, SLC5A6, SLC6A4, SLC7A3, SLC7A6, SLC7A8, SLC8A1, SLFN5, SLIT3, SMAD3, SMAD5, SMAP2, SMARCB1, SMDT1, SMO, SMPD1, SMYD4, SNCG, SNRPN, SNTA1, SNURF, SORBS1, SORL1, SOX3, SP100, SP140L, SP2, SPAG9, SPART, SPATA18, SPECC1L, SPHK1, SPINT1, SPINT2, SPON2, SPOP, SPOUT1, SPR, SPRYD3, SPSB4, SPTAN1, SQOR, SQSTM1, SRA1, SREK1, SRGAP1, SRI, SRPX2, SRSF3, SSBP3, ST14, ST3GAL1, ST3GAL4, ST6GALNAC4, STARD5, STAT2, STEAP3, STING1, STMN2, STOM, STRADA, STRBP, STX8, SUPT6H, SUSD6, SV2A, SVEP1, SWI5, SYNC, SYNE1, SYNGR1, SYNPO2, SYS1, SYT11, SYT17, TACR1, TAF10, TAF3, TANC1, TAOK3, TATDN2, TBC1D1, TBC1D20, TBC1D22A, TBC1D3F, TBC1D9B, TBX18, TBX3, TBX5, TCAF1, TCEAL1, TCF7L1, TCF7L2, TCOF1, TCP1, TCTA, TENM2, TENM4, TENT5A, TENT5B, TERF1, TESK1, TESMIN, TET1, TEX264, TFAM, TGM1, TGM2, THEMIS2, THSD1, THTPA, THYN1, TIMELESS, TIMP1, TIMP2, TIMP3, TJP1, TJP3, TKT, TLDC2, TLE5, TLN1, TM6SF2, TMEM154, TMEM59L, TMEM79, TMPRSS2, TMSB10, TMTC2, TNFRSF8, TNIP1, TNS1, TOB1, TOM1L2, TOX3, TP53I3, TPD52L1, TPM4, TRABD2A, TRAIP, TRAPPC1, TRIM24, TRIM47, TRIM66, TRIM71, TRIML2, TRMT13, TRPC4AP, TSHZ1, TSPAN14, TSPAN33, TSPAN4, TSPAN7, TSPO, TSPYL5, TSTD1, TTC9, TUBB2B, TUBGCP2, TWIST1, TXNDC5, UBB, UBC, UBE2C, UBE2D3, UBE2G2, UBE2QL1, UBL7, UBXN6, UGP2, UGT3A2, UHMK1, ULBP2, UNC13A, UNC5D, UNG, UPK1B, UPK2, UPK3B, URGCP, USP18, USP39, USP44, VAMP5, VASH2, VGF, VGLL3, VNN1, VPS28, VRTN, WASHC2C, WDR53, WDTC1, WFDC1, WFDC2, WIPF3, WIPI2, WNK4, WNT16, WNT5B, WSCD1, YBX2, ZBTB22, ZBTB39, ZBTB46, ZBTB7A, ZBTB7C, ZC4H2, ZCCHC24, ZDHHC7, ZFHX3, ZFHX4, ZFP42, ZFPL1, ZFYVE27, ZHX3, ZIC2, ZIC3, ZMAT4, ZMAT5, ZNF114, ZNF3, ZNF343, ZNF436, ZNF488, ZNF551, ZNF578, ZNF649, ZNF655, ZNF688, ZNF747, ZNF766, ZNF773, ZNF79, ZNF850, ZNRD2, ZSCAN2, ZSWIM6, ZWINT
